Paper: PMC7501970
Source: Rummagene, which extracts columns of genes from supplementary tables. Genes are given as human symbols even where the study used another organism, and not in the table's order.

Column: dddt-14-3697.nxml--Formula
Caption: proportional influence on the %drug released from Terbinafine Hydrochloride -loaded spanlastics. The kinetic analysis (**Table 4**)  The Calculated Correlation Coefficients for the in vitro Release of AKBA-Loaded SNVs Employing Different Kinetic OrdersF1F2F3F4F5F6F7F8
Genes (6): ATP5PF, F2, F3, F5, F7, F8
